Paper: PMC10876312 (part 2 of 3)
Source: Rummagene, which extracts columns of genes from supplementary tables. Genes are given as human symbols even where the study used another organism, and not in the table's order.

Column: 6668017.f4.txt--target_id
Genes (82): A2ML1, ABLIM3, ACSS3, AIF1L, AREG, ARHGAP11A, BEND6, BIRC5, CAMK2N1, CAPN14, CCNG2, CD177, CEMIP, CLCA4, CNFN, CRNN, CRYBG2, DGAT2, DLX6, DNAJB5, DPEP2, DSC3, ECM1, EMP1, EREG, ESPL1, FGF23, FOXD1, GAS2L3, GCOM1, GPC3, GPR27, HEPHL1, HOPX, HSPB8, IL1A, IL23A, IVL, KLK13, KRT13, KRT14, KRT16, KRT24, KRT4, KRT78, LYPD3, MAL, MT1G, MYZAP, NCAM1, NCCRP1, PCSK5, PPP1R3B, PPP1R3C, PRSS27, RHCG, RNF39, RPTN, S100A7, SALL4, SCEL, SCUBE2, SLC19A3, SLC24A3, SLC26A9, SLURP1, SPINK5, SPRR1A, SPRR1B, SPRR2A, SPRR2D, SPRR2E, SPRR2F, SPRR3, SYN2, TGM3, TMC1, TMPRSS11A, TMPRSS11B, TMPRSS11D, TMPRSS11E, VSIG10L

Column: 6668017.f4.txt--ext_gene
Genes (84): A2ML1, ABLIM3, ACSS3, AIF1L, AREG, ARHGAP11A, BEND6, BIRC5, CAMK2N1, CAPN14, CCNG2, CD177, CEMIP, CLCA4, CNFN, CRNN, CRYBG2, DGAT2, DLX6, DNAJB5, DPEP2, DSC3, ECM1, EMP1, EREG, ESPL1, FGF23, FOXD1, GAS2L3, GCOM1, GPC3, GPR27, HEPHL1, HOPX, HSPB8, IL1A, IL23A, IVL, KLK13, KRT13, KRT14, KRT16, KRT24, KRT4, KRT78, LDAF1, LYPD3, MAL, MT1G, MUC21, MYZAP, NCAM1, NCCRP1, PCSK5, PPP1R3B, PPP1R3C, PRSS27, RHCG, RNF39, RPTN, S100A7, SALL4, SCEL, SCUBE2, SLC19A3, SLC24A3, SLC26A9, SLURP1, SPINK5, SPRR1A, SPRR1B, SPRR2A, SPRR2D, SPRR2E, SPRR2F, SPRR3, SYN2, TGM3, TMC1, TMPRSS11A, TMPRSS11B, TMPRSS11D, TMPRSS11E, VSIG10L

Column: 6668017.f6.txt--target_id
Genes (676): A4GALT, ABCB6, ABHD16B, ADAM15, ADAT3, ADM, AGPAT2, AGR2, AGR3, AGTRAP, AK1, AKR1B10, AKR1C2, AKR1C3, AKT1S1, ALDH3A1, ALKBH7, ALPL, ANAPC11, ANKRD37, ANKRD9, AP1M2, APOBEC3A, APOD, AQP3, AQP5, AQP9, AREG, ARL3, ARL4D, ASB13, ASCL2, ASS1, ATP1A1, ATP1B3, ATP5F1D, ATP5MK, ATP6AP1, ATP6V0B, ATP6V0C, ATP6V1F, AURKAIP1, AVPI1, AZGP1, B2M, B3GNT7, B9D2, BAD, BAMBI, BANF1, BCAP31, BCL2A1, BCL3, BEST4, BLVRB, BOLA2, BPIFA2, BPIFB1, BRI3, BSCL2, BSG, BST2, C10orf95, C19orf33, C1QTNF5, C1orf122, C2CD4B, C3, C4A, C4B, CACNG6, CALHM6, CALML4, CARD19, CARS1, CAVIN3, CBR1, CBR3, CCDC107, CCDC124, CCDC34, CCDC85B, CCL2, CCL4, CCL4L2, CCL8, CCN1, CCN2, CCNO, CD14, CD151, CD164L2, CD177, CD55, CD63, CD81, CD9, CDC34, CDC42EP2, CDC42EP5, CDKN1C, CEACAM6, CEBPB, CEBPD, CES1, CFAP126, CFB, CFD, CFP, CHCHD5, CHMP2A, CHMP4B, CHPF, CIB1, CIBAR2, CITED4, CKB, CLDN10, CLDN3, CLDN4, CLDN7, CLEC4E, CLIC1, CLIC3, CLPP, CLPTM1, CLTB, CNFN, CNIH4, COMTD1, COPS9, COX5A, COX6A1, COX7A2, COXFA4L3, CREB3L1, CRIP1, CRIP2, CRLF1, CSF3, CST3, CST6, CSTB, CTSB, CTSC, CTSD, CTSL, CTU1, CTXN1, CUTA, CX3CL1, CXCL1, CXCL10, CXCL11, CXCL16, CXCL17, CXCL2, CXCL3, CXCL8, CYB561D2, CYBA, CYC1, CYP2A13, CYSRT1, CYSTM1, DAD1, DCXR, DDAH2, DDIT3, DDT, DEFB1, DEGS2, DHRS3, DHRS9, DMRTA2, DNAJB11, DNPH1, DPM3, DRAP1, DUOXA2, DUS1L, DUSP1, DUSP14, DUSP23, DYNLL1, DYNLT1, DYNLT4, EBPL, ECI1, ECRG4, EFNA1, EIF1, EIF3CL, EIF4EBP1, EIF4EBP3, ELF3, EMC3, EMC6, EMC7, EMP2, ENDOG, EPCAM, EPHX1, EPS8L1, ERGIC3, EVA1B, EXOSC4, F8A2, F8A3, FAAP20, FABP5, FABP6, FAM174C, FAM187A, FAM3D, FBXL15, FCER1G, FFAR2, FGFBP1, FIS1, FKBP1B, FKBP2, FPR1, FURIN, FUS, FUT3, FUT6, FXYD3, FZD8, G0S2, G6PC3, GADD45A, GADD45G, GADD45GIP1, GALE, GBP2, GDF15, GFUS, GGT6, GIPC1, GJB2, GJB3, GJB5, GMDS, GMPR, GNA15, GNB2, GNG5, GON7, GP1BB, GPR162, GPRC5C, GPX1, GPX2, GPX3, GRINA, GRN, GSTA3, GSTO1, GSTP1, GZMB, H1-0, H1-10, H2AC19, H2AJ, HCAR2, HES1, HES4, HEXB, HLA-F, HM13, HMGN5, HNRNPA3, HRAS, HS3ST1, HS3ST6, HSPA5, HSPB1, HYAL2, HYPK, ID1, IDO1, IER2, IER5L, IFI27, IFI27L1, IFI27L2, IFI30, IFI6, IFIT1, IFIT3, IFITM1, IFITM2, IFITM3, IGFBP2, IGFBP3, IGFBP4, IGFBP7, IL19, IL1RN, INAFM1, INHBB, IRF7, IRS2, IRX3, ISG15, ISG20, ITM2B, JOSD2, JUNB, JUND, KCNK15, KLF2, KLHDC7B, KLK10, KRT10, KRT17, KRT18, KRT19, KRT23, KRT24, KRT7, KRT8, KRTCAP3, LAG3, LAGE3, LAMP1, LAMTOR5, LAPTM4A, LAPTM4B, LCN2, LENG9, LGALS3, LGALS3BP, LGALS7, LGALS7B, LKAAEAR1, LMAN2, LOC122513141, LOC728392, LRG1, LRRC10B, LRRC26, LRRC56, LRRC73, LSM7, LSR, LY6D, LY6E, LY6H, LYNX1-SLURP2, LYPD2, LYPD3, LYPD6B, MAGIX, MANBAL, MANF, MAP1LC3A, MAP2K2, MCRIP2, MDK, MED31, MESP1, METRN, METRNL, METTL27, MGST1, MGST2, MID1IP1, MIF, MMP24OS, MRPL12, MRPL22, MRPL23, MRPL41, MRPL45, MSLN, MSMB, MT1E, MT1G, MT1M, MT1X, MT2A, MUC1, MUC13, MUC2, MUCL1, MX1, MYDGF, MYL6, NAT14, NDUFA11, NDUFA13, NDUFA2, NDUFA7, NDUFA8, NDUFB10, NDUFB11, NDUFB7, NDUFB9, NDUFC1, NDUFC2, NDUFS6, NECTIN2, NENF, NEURL3, NHERF2, NICOL1, NINJ1, NMB, NME1, NME3, NPDC1, NPIPA5, NPIPA7, NPW, NR2F6, NRARP, NTS, NUCB2, NUDT8, NUPR1, OAS1, OASL, ORMDL2, OVCA2, OXLD1, P4HTM, PAM16, PANX2, PBDC1, PCBP1, PCP4L1, PCSK1N, PDZK1IP1, PEMT, PERP, PEX11G, PEX39, PFDN2, PGLS, PHLDA2, PI3, PIERCE1, PIM3, PITX1, PLAAT2, PLAAT3, PLAAT4, PLP2, PLPP1, PLPPR3, PLTP, PNPLA2, POLR2F, POLR2I, POLR2J, POLR2L, POMP, POR, PPDPF, PPIB, PPP1R15A, PRAF2, PRDX1, PRDX4, PRR15, PRR7, PRRC2A, PRRG2, PRRX2, PRSS8, PSCA, PSENEN, PSMA7, PSMB3, PTGES, PTGFRN, PTMS, QSOX1, RAB13, RAB25, RAB5IF, RABAC1, RAMP1, RARRES1, RASSF7, RBP1, RCN1, REEP6, RHBDD2, RHOC, RHOD, RHOV, RILP, RING1, RNASE1, RNASEK, RNF145, RNF208, RNF39, RPRM, RPRML, RPS9, RRAD, RTP4, S100A10, S100A11, S100A12, S100A13, S100A14, S100A16, S100A2, S100A6, S100A8, S100A9, S100P, SAA1, SAA2, SAA2-SAA4, SAA4, SACK1H, SAT1, SCAND1, SCGB2A1, SCGB3A1, SCO2, SCX, SDCBP2, SDF2, SDF2L1, SDR16C5, SDSL, SEC11C, SEC62, SECTM1, SELENOS, SERINC2, SERPINA3, SERPING1, SERTAD1, SFN, SHISA5, SIX3, SLC15A3, SLC16A11, SLC16A3, SLC1A5, SLC22A16, SLC25A28, SLC27A2, SLC31A2, SLC35C1, SLC39A3, SLC3A2, SLC52A2, SLC5A8, SLC67A1, SLC75A1, SLPI, SLURP2, SLX1A, SMDT1, SMIM22, SOCS1, SOCS3, SOD1, SOX15, SPCS1, SPDEF, SPEF1, SPI1, SPINT1, SPINT2, SPMIP6, SPNS1, SPNS2, SPR, SPRR1B, SPRR2A, SPRR3, SRD5A3, SRGN, SSNA1, ST14, STBD1, STEAP1, SULT2B1, SURF2, SYNGR2, SYT8, TACSTD2, TAGLN2, TAP1, TAP2, TBC1D3D, TECR, TFF1, TFF3, THEM6, TIMM10, TIMM13, TIMM17B, TIMM22, TIMP1, TJP3, TLCD1, TLE5, TM4SF1, TMED3, TMED9, TMEM109, TMEM115, TMEM125, TMEM147, TMEM158, TMEM160, TMEM179B, TMEM190, TMEM205, TMEM208, TMEM238, TMEM259, TMEM265, TMEM35B, TMEM54, TMEM9, TMEM92, TMUB1, TNFRSF12A, TNFRSF18, TNFRSF6B, TPBG, TPGS1, TPPP3, TPRA1, TRAPPC5, TREX1, TRIM74, TRIR, TSKU, TSPAN1, TSPAN3, TSPAN8, TSPO, TST, TUBB2A, TUSC1, TXN, TYMP, U2AF1, UBALD2, UBE2L6, UBE2M, UBL5, UBTD1, UCN3, UNC93B1, UPP1, VAMP5, VAMP8, VASN, VMO1, VSIG2, VSTM2L, VWA1, WDR13, WFDC2, YIPF2, YPEL3, ZDHHC1, ZDHHC12, ZG16B, ZNF467, ZNHIT1, ZNHIT2

Column: 6668017.f6.txt--ext_gene
Genes (723): A4GALT, ABCB6, ABHD16B, ADAM15, ADAM9, ADAT3, ADI1, ADM, AGPAT2, AGR2, AGR3, AGTRAP, AK1, AKR1B10, AKR1C2, AKR1C3, AKT1S1, ALDH3A1, ALKBH7, ALPL, ANAPC11, ANKRD37, ANKRD9, AP1M2, APOBEC3A, APOD, AQP3, AQP5, AQP9, AREG, ARL3, ARL4D, ASB13, ASCL2, ASS1, ATP1A1, ATP1B3, ATP5F1D, ATP5MK, ATP6AP1, ATP6V0B, ATP6V0C, ATP6V1F, AURKAIP1, AVPI1, AZGP1, B2M, B3GNT7, B9D2, BAD, BAMBI, BANF1, BCAP31, BCL2A1, BCL3, BEST4, BLVRB, BOLA2, BPIFA2, BPIFB1, BRD2, BRI3, BSCL2, BSG, BST2, C10orf95, C19orf33, C1QTNF5, C1orf122, C2CD4B, C3, C4A, C4B, CACNG6, CALHM6, CALML4, CARD19, CARS1, CAVIN3, CBR1, CBR3, CCDC107, CCDC124, CCDC34, CCDC85B, CCL2, CCL3, CCL3L3, CCL4, CCL4L2, CCL8, CCN1, CCN2, CCNO, CD14, CD151, CD164L2, CD177, CD55, CD63, CD81, CD9, CDC34, CDC42EP2, CDC42EP5, CDKN1C, CEACAM6, CEBPB, CEBPD, CES1, CFAP126, CFB, CFD, CFP, CHCHD5, CHMP2A, CHMP4B, CHPF, CIB1, CIBAR2, CITED4, CKB, CLDN10, CLDN3, CLDN4, CLDN7, CLEC4E, CLIC1, CLIC3, CLPP, CLPTM1, CLTB, CNFN, CNIH4, CNOT3, COMTD1, COPS9, COX5A, COX6A1, COX7A2, COXFA4L3, CREB3L1, CRIP1, CRIP2, CRLF1, CSF3, CSNK2B, CST3, CST6, CSTB, CTSB, CTSC, CTSD, CTSL, CTU1, CTXN1, CUTA, CX3CL1, CXCL1, CXCL10, CXCL11, CXCL16, CXCL17, CXCL2, CXCL3, CXCL8, CYB561D2, CYBA, CYC1, CYP2A13, CYSRT1, CYSTM1, DAD1, DCXR, DDAH2, DDIT3, DDR1, DDT, DEFB1, DEGS2, DHRS3, DHRS9, DMRTA2, DNAJB11, DNPH1, DPM3, DRAP1, DTX2, DUOXA2, DUS1L, DUSP1, DUSP14, DUSP23, DYNLL1, DYNLT1, DYNLT4, EBPL, ECI1, ECRG4, EFNA1, EIF1, EIF3CL, EIF4EBP1, EIF4EBP3, ELF3, EMC3, EMC6, EMC7, EMP2, ENDOG, EPCAM, EPHX1, EPS8L1, ERGIC3, EVA1B, EXOSC4, F8A2, F8A3, FAAP20, FABP5, FABP6, FAM174C, FAM187A, FAM3D, FBXL15, FCER1G, FFAR2, FGFBP1, FIS1, FKBP1B, FKBP2, FLOT1, FPR1, FURIN, FUS, FUT3, FUT6, FXYD3, FZD8, G0S2, G6PC3, GADD45A, GADD45G, GADD45GIP1, GALE, GART, GATAD2B, GBP2, GDF15, GFUS, GGT6, GIPC1, GJB2, GJB3, GJB5, GMDS, GMPR, GNA15, GNB2, GNG5, GON7, GP1BB, GPANK1, GPR162, GPRC5C, GPX1, GPX2, GPX3, GRINA, GRN, GSTA3, GSTO1, GSTP1, GZMB, H1-0, H1-10, H2AC19, H2AC25, H2AJ, HCAR2, HES1, HES4, HEXB, HLA-A, HLA-C, HLA-DMA, HLA-E, HLA-F, HM13, HMGN5, HNRNPA3, HRAS, HS3ST1, HS3ST6, HSPA1A, HSPA5, HSPB1, HYAL2, HYPK, ID1, IDO1, IER2, IER3, IER5L, IFI27, IFI27L1, IFI27L2, IFI30, IFI6, IFIT1, IFIT3, IFITM1, IFITM2, IFITM3, IGFBP2, IGFBP3, IGFBP4, IGFBP7, IL19, IL1RN, INAFM1, INHBB, IRF7, IRS2, IRX3, ISG15, ISG20, ITM2B, JOSD2, JUNB, JUND, KCNK15, KCNQ1, KLF2, KLHDC7B, KLK10, KRT10, KRT17, KRT18, KRT19, KRT23, KRT24, KRT7, KRT8, KRTCAP3, LAG3, LAGE3, LAMP1, LAMTOR5, LAPTM4A, LAPTM4B, LCN2, LENG9, LGALS3, LGALS3BP, LGALS7, LGALS7B, LILRA5, LILRB1, LILRB2, LKAAEAR1, LMAN2, LRG1, LRRC10B, LRRC26, LRRC56, LRRC73, LSM7, LSR, LY6D, LY6E, LY6H, LYNX1-SLURP2, LYPD2, LYPD3, LYPD6B, LYSET, MAGIX, MANBAL, MANF, MAP1LC3A, MAP2K2, MBOAT7, MCRIP2, MDK, MED31, MESP1, METRN, METRNL, METTL27, MGST1, MGST2, MID1IP1, MIF, MISP3, MMP24OS, MRM1, MRPL12, MRPL22, MRPL23, MRPL41, MRPL45, MSLN, MSMB, MT-ATP8, MT-ND6, MT1E, MT1G, MT1M, MT1X, MT2A, MUC1, MUC13, MUC2, MUC20, MUC4, MUCL1, MX1, MYDGF, MYL6, NAT14, NDUFA11, NDUFA13, NDUFA2, NDUFA6, NDUFA7, NDUFA8, NDUFB10, NDUFB11, NDUFB7, NDUFB9, NDUFC1, NDUFC2, NDUFS6, NECTIN2, NENF, NEU1, NEURL3, NHERF2, NICOL1, NINJ1, NMB, NME1, NME3, NOMO2, NPDC1, NPIPA5, NPIPA7, NPW, NR2F6, NRARP, NTS, NUCB2, NUDT8, NUPR1, OAS1, OASL, ORMDL2, OSCAR, OVCA2, OXLD1, P4HTM, PAM16, PANX2, PBDC1, PCBP1, PCP4L1, PCSK1N, PDZK1IP1, PEMT, PERP, PEX11G, PEX39, PFDN2, PFDN6, PGLS, PHLDA2, PI3, PIERCE1, PIM3, PITX1, PLAAT2, PLAAT3, PLAAT4, PLP2, PLPP1, PLPPR3, PLTP, PNPLA2, POLR2F, POLR2I, POLR2J, POLR2L, POMP, POR, PPDPF, PPIB, PPP1R15A, PPP1R18, PRAF2, PRDX1, PRDX4, PRR15, PRR7, PRRC2A, PRRG2, PRRX2, PRSS22, PRSS8, PSCA, PSENEN, PSMA7, PSMB3, PSMB8, PTGES, PTGFRN, PTMS, QSOX1, RAB13, RAB25, RAB5IF, RABAC1, RAMP1, RARRES1, RASSF7, RBP1, RCN1, REEP6, RHBDD2, RHOC, RHOD, RHOV, RILP, RING1, RNASE1, RNASEK, RNF145, RNF208, RNF39, RPRM, RPRML, RPS9, RRAD, RTP4, S100A10, S100A11, S100A12, S100A13, S100A14, S100A16, S100A2, S100A6, S100A8, S100A9, S100P, SAA1, SAA2, SAA2-SAA4, SAA4, SACK1H, SAT1, SCAND1, SCGB2A1, SCGB3A1, SCO2, SCX, SDCBP2, SDF2, SDF2L1, SDR16C5, SDSL, SEC11C, SEC62, SECTM1, SELENOS, SERINC2, SERPINA1, SERPINA3, SERPING1, SERTAD1, SFN, SHISA5, SIX3, SLC15A3, SLC16A11, SLC16A3, SLC1A5, SLC22A16, SLC25A28, SLC27A2, SLC31A2, SLC35C1, SLC39A3, SLC39A7, SLC3A2, SLC52A2, SLC5A8, SLC67A1, SLC75A1, SLPI, SLURP2, SLX1A, SMDT1, SMIM22, SOCS1, SOCS3, SOD1, SOX15, SPCS1, SPDEF, SPEF1, SPI1, SPINT1, SPINT2, SPMIP6, SPNS1, SPNS2, SPR, SPRR1B, SPRR2A, SPRR3, SRD5A3, SRGN, SSNA1, ST14, STBD1, STEAP1, SULT2B1, SURF2, SYNGR2, SYT8, TACSTD2, TAGLN2, TAP1, TAP2, TBC1D3D, TECR, TFF1, TFF3, THEM6, TIMM10, TIMM13, TIMM17B, TIMM22, TIMP1, TJP3, TLCD1, TLE5, TM4SF1, TMC4, TMED3, TMED9, TMEM109, TMEM115, TMEM125, TMEM147, TMEM158, TMEM160, TMEM179B, TMEM190, TMEM205, TMEM208, TMEM238, TMEM259, TMEM265, TMEM35B, TMEM54, TMEM9, TMEM92, TMUB1, TNF, TNFRSF12A, TNFRSF18, TNFRSF6B, TPBG, TPGS1, TPPP3, TPRA1, TRAPPC5, TREX1, TRIM74, TRIR, TSEN34, TSKU, TSPAN1, TSPAN3, TSPAN8, TSPO, TST, TUBB, TUBB2A, TUSC1, TXN, TYMP, U2AF1, UBALD2, UBD, UBE2L6, UBE2M, UBL5, UBTD1, UCN3, UNC93B1, UPP1, VAMP5, VAMP8, VASN, VMO1, VPS52, VSIG2, VSTM2L, VWA1, WDR13, WFDC2, YIPF2, YPEL3, ZBTB22, ZDHHC1, ZDHHC12, ZG16B, ZNF467, ZNHIT1, ZNHIT2

Column: 6668017.f7.txt--target_id
Genes (2067): ABCA1, ABCA12, ABCA6, ABCA9, ABCC4, ABCC8, ABCC9, ABCD2, ABCF2-H2BK1, ABCG5, ABCG8, ABI3BP, ABTB3, ACACB, ACAP2, ACER2, ACSM2B, ACTR3, ACVR2B, ADAM12, ADAM22, ADAM32, ADAMTS12, ADAMTS15, ADAMTS16, ADAMTS17, ADAMTS3, ADAMTS4, ADAMTS7, ADAMTSL3, ADARB1, ADARB2, ADCY7, ADCY9, ADD2, ADD3, ADGRG5, ADGRG6, ADH1B, ADH4, AFAP1L2, AFF1, AFF3, AFF4, AFG2A, AGAP5, AGAP9, AGBL1, AGBL4, AGL, AGMAT, AGO1, AGO2, AGPAT4, AHDC1, AHR, AKAP11, AKAP5, AKAP6, AKT2, AKT3, ALDH8A1, ALKBH8, AMER1, AMOTL1, ANGPT2, ANK3, ANKH, ANKIB1, ANKLE1, ANKRD13B, ANKRD27, ANKRD30BL, ANKRD33B, ANKRD36B, ANKRD44, ANKRD46, ANKRD50, ANKRD60, ANLN, AOX1, AP1AR, AP1G1, AP3M1, AP4E1, APC, APELA, APLF, APOF, APPL1, ARAP2, ARB2A, ARGFX, ARHGAP11A, ARHGAP19, ARHGAP20, ARHGAP24, ARHGAP28, ARHGAP31, ARHGAP33, ARHGAP6, ARHGEF10, ARHGEF12, ARHGEF6, ARID4B, ARK2C, ARL10, ARL15, ARNT, ARNT2, ARPC4-TTLL3, ARSJ, ARSL, ASAP1, ASAP2, ASB14, ASB16, ASB2, ASH1L, ASPA, ASTN2, ASXL1, ASXL2, ATAD2, ATAD2B, ATAD5, ATE1, ATF7IP, ATG2B, ATM, ATP10D, ATP11A, ATP1B2, ATP8A1, ATP8A2, ATP8B2, ATP8B3, ATP9B, ATRX, ATXN7, B3GAT1, B4GALNT2, BACE1, BACH1, BACH2, BANK1, BARD1, BBX, BCDIN3D, BCL11B, BCL2, BCLAF1, BDP1, BEAN1, BEND6, BHLHE41, BICC1, BICD1, BICRAL, BIRC6, BIVM, BLK, BLM, BLOC1S6, BLTP1, BMP2K, BMP6, BMP8A, BNC1, BNC2, BOD1L1, BPTF, BRAF, BRCA1, BRCA2, BRWD1, BRWD3, BSN, BTAF1, BTBD8, BTBD9, BTNL9, C10orf88, C13orf42, C13orf46, C3orf70, C4orf17, C5, C5orf34, CA2, CABP4, CACNA1D, CACNA1F, CACNA1I, CACNA2D1, CACNA2D4, CACNB2, CACNG5, CALB1, CALD1, CAMK2B, CAMK4, CAMSAP1, CAMSAP2, CARF, CARMIL2, CARNMT1, CASD1, CASP2, CASP8AP2, CASR, CATSPERH, CBFA2T3, CBL, CBS, CBX5, CCDC102B, CCDC14, CCDC141, CCDC144A, CCDC158, CCDC169, CCDC18, CCDC30, CCDC50, CCDC66, CCDC68, CCDC7, CCDC88A, CCDC93, CCDC9B, CCHCR1, CCL24, CCN4, CCND2, CCNE2, CCNF, CCNT1, CCR4, CCR6, CCSER1, CCSER2, CD180, CD1C, CD207, CD209, CD22, CD226, CD248, CD27, CD34, CD3G, CD6, CD79A, CD84, CD96, CDC14A, CDC25A, CDC40, CDC6, CDH12, CDH17, CDH6, CDH7, CDK12, CDK14, CDK17, CDK19, CDK5R1, CDK6, CDKAL1, CDKL5, CDON, CDYL, CDYL2, CELF2, CELF4, CELSR3, CENPE, CENPF, CENPI, CENPK, CENPL, CENPN, CENPO, CEP128, CEP135, CEP152, CEP170, CEP250, CEP295, CEP350, CEP44, CEP55, CEP57L1, CEP85L, CEP97, CERK, CETP, CFAP418, CFAP44, CFAP54, CFAP97, CFAP97D1, CHD9, CHIC1, CHML, CHRM3, CHST5, CIITA, CIP2A, CIROZ, CKAP2, CKAP2L, CKAP5, CLASP1, CLASP2, CLCN4, CLCN5, CLEC17A, CLEC2D, CLIP3, CLNK, CLOCK, CLSPN, CLSTN2, CNKSR2, CNOT4, CNOT6L, CNR2, CNTN3, CNTNAP2, CNTRL, COBLL1, COCH, COG5, COL19A1, COL1A1, COL1A2, COL24A1, COL27A1, COL3A1, COL4A4, COL4A5, COL5A1, COL5A2, COL5A3, COL6A2, COL6A3, COL8A1, COLQ, CORIN, CPAP, CPB2, CPEB3, CPEB4, CPLANE1, CPNE3, CPNE5, CPSF2, CR1, CRACD, CRAMP1, CRB1, CREB1, CREBBP, CREBRF, CRLF2, CRLF3, CROCC, CRPPA, CRTAM, CRYBG1, CRYBG3, CSKMT, CSMD3, CSNK1G3, CSPG4, CTAGE4, CTC1, CTDSPL2, CTLA4, CTNNA3, CTTNBP2, CUBN, CUL5, CYB5R5, CYP1A2, CYP27B1, CYP2C19, CYP3A5, CYP4F8, CYP7B1, CYP8B1, CYSLTR1, DACT3, DAPK1, DARS2, DBF4, DBT, DCAF16, DCAF17, DCDC1, DCHS1, DCHS2, DCLK1, DCLK2, DCUN1D1, DCUN1D3, DCUN1D4, DDHD1, DDHD2, DDI2, DDIAS, DDR2, DDX11, DDX3Y, DDX43, DDX6, DENND11, DENND1B, DENND2A, DENND3, DENND5B, DENND6A, DEPDC4, DGKB, DGKD, DGKE, DGKG, DGKH, DHODH, DHTKD1, DICER1, DIP2B, DIPK2B, DIS3, DISC1, DISP2, DIXDC1, DLG2, DLGAP3, DLGAP5, DLX3, DMD, DMTF1, DMXL1, DNA2, DNAH3, DNAJC10, DNAJC13, DNAJC24, DNAJC6, DNM1L, DNMT3A, DOCK10, DOCK2, DOCK3, DOCK4, DOCK5, DOCK8, DOCK9, DPP4, DPP6, DPPA4, DPY19L3, DPYSL2, DRAXIN, DTL, DTX1, DUSP19, DZIP1L, E2F7, EBF1, ECT2L, EEA1, EEIG2, EFCAB13, EFCAB3, EFCAB5, EFNA2, EFR3A, EFR3B, EID3, EIF5A2, ELAPOR2, ELF1, ELK4, ELMO1, EML1, ENAM, ENGASE, ENPP1, ENPP6, ENTPD1, EOMES, EP300, EPB41, EPB41L2, EPB41L4A, EPC2, EPG5, EPHA6, EPHA7, EPS15, ERC1, ERCC4, ERCC6, ERCC6L, ERCC8, ERFL, ERP27, ERVH48-1, ERVV-2, ESCO2, ESPL1, ESR1, ESR2, ETS1, ETV1, ETV4, EVC, EVC2, EVI5, EXOC5, EXOC6B, EYS, F13A1, F2RL2, F2RL3, FADS3, FAM114A2, FAM117B, FAM13B, FAM227A, FAM241A, FAM76B, FAN1, FANCD2, FANCM, FBLN2, FBN2, FBXO38, FBXO40, FBXO41, FBXO46, FBXW12, FBXW7, FBXW8, FCHO2, FCHSD2, FCRL3, FCRL5, FCRL6, FER, FER1L6, FERRY3, FFAR1, FFAR4, FGD1, FGD4, FGD6, FGF23, FGF5, FIGNL1, FKBP14, FKTN, FLACC1, FLI1, FLT4, FMN1, FMNL3, FNBP4, FNIP1, FNIP2, FOCAD, FOXH1, FOXL2NB, FOXN1, FOXN2, FOXN3, FOXO3B, FOXP1, FOXP3, FPGT-TNNI3K, FRAS1, FREM2, FRMD4A, FRMD6, FRRS1, FRRS1L, FRS2, FRYL, FSBP, FSD2, FSIP2, FSTL4, FTO, FUT8, FZD10, G2E3, G3BP1, G3BP2, GAB1, GAB3, GABBR2, GABPB2, GABRB2, GABRB3, GABRG2, GABRR2, GADL1, GALNT17, GAN, GAREM2, GARNL3, GARRE1, GAS2L3, GASK1A, GATM, GCN1, GCOM1, GCSAM, GCSAML, GDAP1, GDAP2, GDNF, GDPGP1, GEM, GEMIN5, GEN1, GFAP, GFI1, GFRA1, GGA2, GIGYF2, GINS1, GINS4, GJC1, GLCCI1, GLI2, GLI3, GLS, GNAT1, GNL3L, GOLGA2, GOLGA6L4, GOLGA8A, GOLGA8B, GOLGA8H, GOLGA8N, GOLGA8R, GOLIM4, GPATCH2L, GPATCH8, GPC2, GPR119, GPR137C, GPR161, GPR174, GPR18, GPR75, GPR82, GPR85, GPRASP1, GPRIN3, GRAP, GREM1, GREP1, GRIN3A, GRK3, GRM2, GRM4, GRM6, GRM7, GSDMA, GSTCD, GTSE1, GUCY1A1, GUCY2C, GUCY2F, GXYLT2, H2AC17, H2AC20, H2AC8, H2BC11, H2BC15, H2BC18, H2BC26, H2BC4, H2BC6, H2BC8, H2BC9, H3C10, H3C13, H3C4, H3C6, H4C12, H4C14, H4C15, H4C16, H4C4, H4C8, HACE1, HAP1, HAPLN4, HASPIN, HAUS3, HAVCR1, HCAR1, HDAC4, HDAC9, HDX, HEATR1, HEATR5B, HECW2, HELLS, HELZ, HEPACAM, HERC1, HERC3, HERC4, HIF1A, HIF3A, HIPK2, HIPK3, HJURP, HLCS, HLTF, HMG20A, HMMR, HNF4A, HNRNPH1, HOOK3, HP1BP3, HPS5, HR, HRH4, HS3ST2, HTRA4, HTT, HUNK, HYCC1, HYDIN, ICE1, IFNLR1, IGF1R, IGF2BP3, IGFL4, IGHMBP2, IGLL5, IKZF1, IKZF2, IKZF3, IKZF5, IL12RB1, IL12RB2, IL16, IL17RD, IL17REL, IL7R, ILDR2, IMPG2, INCENP, INMT, INO80D, INPP4A, INPP4B, INPP5B, INPP5D, INSYN2B, INTS2, INTS6, INVS, IPCEF1, IPO7, IQCE, IQCM, IQGAP3, IRAG2, IREB2, IRF4, ITCH, ITGA1, ITGA10, ITGA4, ITGA7, ITGB3, ITIH6, ITK, ITPR1, ITPR2, IZUMO1, JADE2, JADE3, JAKMIP1, JAM3, JCAD, JMJD7-PLA2G4B, JPH1, JPH2, KANSL1, KANSL1L, KANSL3, KAT2B, KAT6A, KAT6B, KATNAL1, KBTBD8, KCNA3, KCNAB3, KCNE4, KCNG4, KCNJ2, KCNJ3, KCNK12, KCNK2, KCNK3, KCNQ3, KCNQ5, KCNV1, KCP, KCTD16, KDM4C, KDM5D, KEL, KIAA0586, KIAA0825, KIAA1217, KIAA1328, KIAA1549L, KIAA1586, KIF14, KIF16B, KIF18A, KIF20A, KIF20B, KIF21B, KIF23, KIF26B, KIF27, KIF2C, KIF4A, KIF5C, KIFC1, KLB, KLF12, KLF7, KLHDC1, KLHL14, KLHL20, KLHL24, KLHL28, KLHL3, KLHL32, KLHL33, KMT2A, KMT2C, KMT2D, KMT5B, KNL1, KNTC1, KPNA1, KPNA5, KRIT1, KRT2, KRT86, KSR1, KY, L3MBTL1, L3MBTL3, L3MBTL4, LAMA1, LARP4, LASP1NB, LATS1, LAX1, LCK, LCMT2, LCOR, LDAH, LDB3, LDLRAD4, LEF1, LEMD3, LGR6, LGSN, LIG1, LIG3, LIMD1, LIN28A, LINS1, LIPG, LMLN, LMNTD1, LMOD3, LNPEP, LNPK, LOC122526780, LOC122539214, LOXL2, LPP, LRAT, LRBA, LRCH1, LRCH3, LRP2, LRP6, LRP8, LRRC19, LRRC37A, LRRC69, LRRC7, LRRK2, LRRN2, LRRN3, LRRTM2, LRTOMT, LTN1, LY9, LZTR1, MAB21L3, MAGEE1, MALT1, MAMDC2, MAN2A1, MAP2, MAP2K4, MAP3K1, MAP3K7CL, MAP4K1, MAP4K5, MAPDA, MAPK1, MAPK8IP3, MAPK9, MAPRE2, MARCHF1, MARCHF8, MAS1, MAST1, MAST3, MATN1, MBNL1, MBNL2, MBNL3, MBTD1, MCC, MCF2L2, MCM10, MCM8, MCM9, MDFIC, MDM4, MED13, MED13L, MEF2A, MEF2C, MEIOC, METTL14, METTL24, METTL8, MGA, MGAT5, MIB1, MICAL2, MICAL3, MICU3, MID1, MIDEAS, MIER1, MIER3, MIS18BP1, MITF, MKI67, MLLT10, MLLT6, MMP24, MMS22L, MOB1B, MOB3B, MORC4, MPPED1, MRC1, MRE11, MROH9, MRTFB, MS4A14, MS4A2, MSX1, MTCL2, MTMR4, MTNAP1, MTR, MTTP, MTUS2, MUC3A, MXRA5, MYBL1, MYH10, MYH11, MYH15, MYH7, MYH7B, MYLK, MYLK3, MYLK4, MYO15A, MYO16, MYO5A, MYO9A, MYOM3, MYSM1, MYT1L, N4BP2, NAA25, NAALADL2, NAB1, NACAD, NAGS, NANOG, NAP1L2, NAPEPLD, NAV1, NAV2, NAV3, NBEA, NBEAL1, NBPF1, NBPF10, NBPF11, NBPF12, NBPF14, NBPF15, NBPF19, NBPF26, NBPF3, NBPF8, NBPF9, NCALD, NCAM1, NCAPD2, NCAPG, NCKAP1L, NCOA2, NCR3LG1, NECTIN3, NEDD1, NEDD4, NEFH, NEK4, NEK7, NEU3, NEUROD1, NEXMIF, NFAT5, NFATC2, NFILZ, NHS, NHSL2, NIBAN3, NID1, NIN, NKAIN3, NKD1, NKTR, NLGN4Y, NLRC3, NMNAT2, NMNAT3, NOC3L, NOL9, NOS1, NOS1AP, NOTCH2, NOTCH2NLB, NOTCH2NLC, NPAP1, NPAT, NPFFR1, NPIPB13, NPIPB2, NPIPB4, NPIPB7, NR2C2, NR3C1, NR3C2, NRIP1, NRIP2, NRXN3, NSD1, NSD2, NT5C1A, NTRK3, NUAK1, NUBPL, NUGGC, NUP210, NUP43, NUP58, NUTM2B, NUTM2G, NWD1, NXNL2, NXPE3, OBSCN, OCA2, OGT, OLFML1, OMD, OPHN1, OPRD1, OPRM1, OR10G3, OR10H1, OR10H5, OR10K1, OR14J1, OR1A1, OR1I1, OR1M1, OR2AG1, OR2AT4, OR2G6, OR2L2, OR2M4, OR2T12, OR2V2, OR4D1, OR4D9, OR4E1, OR4F17, OR4K17, OR52K1, OR56A1, OR5A1, OR5AN1, OR5AS1, OR5AU1, OR5H14, OR6C74, OR7A17, OR7G2, OR8A1, OR8G1, ORC1, OSBPL10, OSBPL8, OTOF, OTUD3, OTUD4, OTUD6B, OTULIN, P2RY10, PAK3, PALM2AKAP2, PALS2, PANK3, PAPOLG, PAPPA, PAPPA2, PAQR9, PARD3B, PARP11, PARP15, PAX8, PBRM1, PCDH12, PCDH9, PCDHA10, PCDHA4, PCDHA9, PCDHB10, PCDHB11, PCDHB15, PCDHB16, PCDHB4, PCDHB9, PCDHGA10, PCDHGA6, PCDHGA8, PCDHGA9, PCDHGB6, PCLO, PCSK5, PDE11A, PDE12, PDE1B, PDE1C, PDE3A, PDE3B, PDE4D, PDE5A, PDE6A, PDE7A, PDGFA, PDGFD, PDK1, PDS5A, PDS5B, PDZD7, PDZD8, PEAK1, PER3, PFAS, PGAP1, PGBD5, PGGT1B, PHACTR2, PHC3, PHF3, PHF6, PHF8, PHLDB1, PHLPP2, PIEZO2, PIGN, PIK3AP1, PIK3C2A, PIK3C2B, PIK3CD, PIK3CG, PIK3R1, PIK3R6, PIKFYVE, PIPOX, PITPNM2, PKD1L1, PKD1L2, PKD1L3, PKD2, PKHD1L1, PKIA, PKNOX2, PLAAT5, PLCD4, PLCG1, PLCG2, PLCXD2, PLD1, PLEKHA2, PLEKHA3, PLEKHG1, PLEKHG5, PLEKHH2, PLEKHM3, PLG, PLGLB2, PLLP, PLXNA3, PLXNC1, PMFBP1, PNMA2, PNMA8C, POFUT3, POGLUT1, POGZ, POLK, POLQ, POLR1A, POLR1B, POLR2J2, POLR2M, POLR3A, POM121C, POPDC1, POTEB3, POTEM, POU5F2, POU6F1, PPARA, PPARGC1A, PPEF2, PPFIBP1, PPFIBP2, PPIP5K1, PPIP5K2, PPM1E, PPM1N, PPP1R10, PPP1R12B, PPP1R16B, PPP2R2B, PPP2R3A, PPP4R4, PPP6R3, PRDM10, PRDM15, PRDM2, PRDM6, PRDM9, PRICKLE1, PRICKLE2, PRIM2, PRKAB2, PRKACB, PRKCA, PRKCB, PRKCH, PRKD3, PROKR2, PRR11, PRR14L, PRRG3, PRRT1B, PRRX1, PRSS53, PRUNE2, PSD3, PTAR1, PTBP3, PTCD3, PTCH1, PTCHD1, PTGIS, PTPN20, PTPN22, PTPN4, PTPRE, PTPRG, PTPRT, PUM2, PUS7L, PXDN, PYGM, PYGO1, QKI, QSER1, QTRT2, R3HDM1, R3HDM2, RAB11FIP2, RAB30, RAB39A, RAB39B, RAB8B, RABEP1, RACGAP1, RAD18, RAD52, RADX, RALGAPA2, RALGPS2, RANBP17, RAP2A, RAPGEF1, RAPGEF2, RAPGEF4, RAPGEF5, RAPGEF6, RAPH1, RASA2, RASEF, RASGRF1, RASGRF2, RASGRP1, RASGRP3, RASSF2, RASSF8, RB1, RBFOX1, RBL1, RBL2, RBM12B, RBM15, RBM20, RBM33, RBM41, RBMXL1, RBSN, RC3H1, RC3H2, RCSD1, RDH16, RECQL, REL, REST, REV3L, RFFL, RFTN1, RFTN2, RFWD3, RFX3, RFX7, RGPD1, RGPD4, RGPD5, RGPD8, RGS9, RHBDD1, RIC1, RICTOR, RIF1, RIMBP3, RIMBP3B, RIMS1, RIMS2, RIMS3, RIMS4, RINL, RNASE10, RNF125, RNF144A, RNF157, RNF169, RNF180, RNGTT, RNPC3, RO60, ROBO1, ROBO2, ROBO3, ROCK2, ROR1, ROR2, RORB, RP1L1, RPAP1, RPGRIP1L, RPS6KA5, RPS6KA6, RPS6KC1, RREB1, RRM2B, RSKR, RSPH10B2, RSRC1, RUBCN, S1PR3, SACK1A, SACS, SAG, SAMD12, SAMD5, SANBR, SASS6, SATL1, SAXO1, SBSPON, SCAI, SCART1, SCML4, SCN2A, SCN2B, SCN3A, SCN9A, SCRG1, SCUBE1, SCUBE2, SCUBE3, SCYL2, SDC3, SDK2, SEC23A, SEC23IP, SECISBP2L, SEL1L, SEMA3A, SEMA3E, SEMA4F, SEMA5A, SEMA5B, SENP1, SENP2, SENP5, SENP7, SEPTIN11, SEPTIN14, SERPINA10, SESN3, SETBP1, SETD5, SFMBT1, SFMBT2, SFT2D2, SFXN1, SGO2, SH2D3C, SH3PXD2A, SH3TC2, SHANK2, SHC3, SHC4, SHCBP1, SHISA9, SHISAL1, SHOX, SHPRH, SHROOM4, SIDT1, SIGLEC6, SIGLEC8, SIN3A, SIN3B, SIPA1L3, SKIL, SLAIN1, SLAMF6, SLC10A7, SLC13A5, SLC14A1, SLC14A2, SLC16A2, SLC16A7, SLC19A3, SLC1A2, SLC1A6, SLC22A15, SLC22A25, SLC24A4, SLC25A18, SLC25A21, SLC25A34, SLC25A40, SLC25A48, SLC26A9, SLC28A2, SLC29A4, SLC2A5, SLC30A10, SLC30A2, SLC30A9, SLC34A3, SLC38A1, SLC39A10, SLC39A14, SLC39A7, SLC3A1, SLC41A2, SLC43A1, SLC44A5, SLC4A1, SLC4A4, SLC4A8, SLC5A12, SLC6A12, SLC6A4, SLC7A14, SLC7A6, SLC8A1, SLC9A2, SLC9A9, SLC9B2, SLC9C2, SLF2, SLFN11, SLFN12L, SLFN14, SLFN5, SLIT3, SLITRK5, SLMAP, SLX4, SMAD4, SMAD5, SMAD9, SMARCAD1, SMC1A, SMC2, SMC5, SMCHD1, SMG1, SMN1, SMO, SMOC2, SMURF2, SNAP25, SNED1, SNPH, SNRK, SNX13, SNX19, SNX22, SNX29, SNX30, SOCS7, SORBS1, SOS1, SOX11, SOX5, SP140, SP4, SPARC, SPATA31H1, SPATA6, SPDYE2, SPDYE5, SPEG, SPG7, SPIB, SPICE1, SPMIP4, SPON1, SPOPL, SPRED3, SPRY3, SPTBN5, SRCAP, SRFBP1, SRGAP1, SRGAP2, SRGAP2B, SRGAP3, SRL, SRMS, SRRM1, SS18L1, SSH1, ST3GAL3, ST6GAL2, STAB2, STAG1, STAG2, STAM, STAMBPL1, STARD4, STARD8, STAT5B, STK17B, STK38L, STK4, STRC, STRIP2, STRN, STRN3, STUM, STX1B, STX7, STXBP4, STXBP5, SULT1B1, SV2A, SV2C, SVEP1, SVOP, SWAP70, SYCP2, SYCP3, SYDE2, SYK, SYN2, SYNE1, SYNE3, SYT13, SYT14, SYT15, TAF1, TAF2, TAF4, TAF4B, TANC2, TAOK1, TAS1R3, TAS2R20, TAS2R4, TBC1D19, TBC1D32, TBC1D3L, TBC1D4, TBC1D5, TBC1D8B, TBCK, TBR1, TBX21, TC2N, TCAF2, TCEANC, TCF12, TCF4, TCF7L2, TCHH, TDP1, TDRD12, TEAD1, TECPR1, TECPR2, TEDDM1, TENM4, TENT2, TEP1, TESPA1, TET2, TET3, TEX101, TFAM, TGFB1I1, TGFBR1, THAP6, THAP9, THBS1, THBS2, THBS4, THRB, THSD7A, THY1, TIA1, TIAM2, TIGD1, TIGIT, TIMM23B, TLCD4, TLK1, TLN2, TLR10, TLR6, TLR9, TMC1, TMC2, TMC8, TMEM119, TMEM131L, TMEM154, TMEM182, TMEM209, TMEM212, TMEM236, TMEM269, TMEM272, TMEM45A, TMEM64, TMOD2, TMPO, TMPPE, TMPRSS12, TMSB15C, TNFRSF13B, TNFRSF13C, TNFRSF9, TNIK, TNKS, TNR, TNRC6B, TNRC6C, TNS1, TNS3, TOPBP1, TOX, TPH1, TRABD2A, TRABD2B, TRAF5, TRAK2, TRANK1, TRAPPC3L, TRDMT1, TRHDE, TRIL, TRIM23, TRIM35, TRIM36, TRIM49D1, TRIM61, TRIM66, TRIM71, TRIP11, TRIP12, TRMT2B, TRPC1, TRPC3, TRPM6, TRPM7, TRPS1, TRPV3, TRRAP, TSC1, TSHR, TTBK2, TTC13, TTC24, TTC28, TTC33, TTF2, TTK, TTN, TUBB, TUBGCP3, TUBGCP5, TULP4, TUT4, TVP23C, TXNDC16, TYW1B, UBA6, UBASH3A, UBD, UBN2, UBP1, UBR1, UBR2, UBXN7, UGGT1, UGT8, UHRF1, UHRF2, ULBP3, ULK2, UNC80, UPB1, UQCRHL, USH1G, USH2A, USHBP1, USP13, USP24, USP28, USP33, USP37, USP44, USP45, USP49, USP6, USP9Y, UTP20, UTRN, VAV3, VENTX, VGLL3, VIL1, VPS13B, VPS41, VPS50, VSIG1, VSTM4, VTI1A, VWA5B1, VWA8, WASHC2C, WASHC4, WDFY4, WDPCP, WDR17, WDR3, WDR36, WDR43, WDR48, WDR7, WDR72, WDR74, WDR76, WNK1, WNK3, WNT3, WWC2, WWP1, XG, XKR4, XKR9, XPO4, XRCC2, XRN1, XYLB, XYLT1, YEATS2, YLPM1, YTHDC2, YY1AP1, ZBED2, ZBED6, ZBTB1, ZBTB10, ZBTB20, ZBTB24, ZBTB25, ZBTB32, ZBTB37, ZBTB38, ZBTB41, ZBTB46, ZBTB8B, ZC3H11C, ZC3H11D, ZC3H12B, ZC3H12C, ZC3H12D, ZC3H13, ZC3H4, ZCCHC7, ZDHHC11, ZDHHC15, ZDHHC17, ZDHHC2, ZDHHC21, ZFC3H1, ZFHX4, ZFP1, ZFP14, ZFP2, ZFP30, ZFP37, ZFP42, ZFPM2, ZFR2, ZFTA, ZFX, ZGRF1, ZHX3, ZIK1, ZKSCAN1, ZKSCAN7, ZKSCAN8, ZMYM1, ZMYM4, ZNF107, ZNF121, ZNF124, ZNF135, ZNF136, ZNF141, ZNF146, ZNF148, ZNF154, ZNF157, ZNF160, ZNF169, ZNF17, ZNF175, ZNF19, ZNF2, ZNF208, ZNF217, ZNF224, ZNF229, ZNF234, ZNF235, ZNF236, ZNF248, ZNF25, ZNF250, ZNF253, ZNF254, ZNF26, ZNF260, ZNF264, ZNF268, ZNF280B, ZNF280C, ZNF280D, ZNF283, ZNF285, ZNF292, ZNF302, ZNF318, ZNF33B, ZNF345, ZNF347, ZNF354B, ZNF354C, ZNF366, ZNF367, ZNF37A, ZNF382, ZNF383, ZNF385D, ZNF391, ZNF407, ZNF41, ZNF43, ZNF430, ZNF431, ZNF432, ZNF441, ZNF442, ZNF445, ZNF45, ZNF451, ZNF460, ZNF462, ZNF468, ZNF469, ZNF471, ZNF483, ZNF484, ZNF485, ZNF486, ZNF490, ZNF492, ZNF493, ZNF507, ZNF510, ZNF512, ZNF518A, ZNF518B, ZNF519, ZNF525, ZNF527, ZNF528, ZNF529, ZNF532, ZNF534, ZNF540, ZNF543, ZNF546, ZNF548, ZNF550, ZNF551, ZNF557, ZNF562, ZNF565, ZNF569, ZNF587, ZNF589, ZNF594, ZNF595, ZNF609, ZNF611, ZNF615, ZNF618, ZNF619, ZNF624, ZNF626, ZNF641, ZNF648, ZNF66, ZNF660, ZNF665, ZNF667, ZNF674, ZNF675, ZNF678, ZNF681, ZNF699, ZNF70, ZNF704, ZNF708, ZNF713, ZNF714, ZNF718, ZNF721, ZNF726, ZNF727, ZNF736, ZNF737, ZNF740, ZNF75A, ZNF765, ZNF770, ZNF772, ZNF782, ZNF792, ZNF8, ZNF800, ZNF804A, ZNF805, ZNF808, ZNF81, ZNF816, ZNF835, ZNF841, ZNF850, ZNF860, ZNF862, ZNF892, ZNF90, ZNF91, ZNF93, ZNF99, ZNG1C, ZPR1, ZRANB1, ZRANB3, ZSCAN12, ZSCAN20, ZSCAN25, ZSCAN30, ZWILCH, ZZEF1, ZZZ3
